Source: Rummagene, which extracts columns of genes from supplementary tables. Genes are given as human symbols even where the study used another organism, and not in the table's order.

Genes (27): SOCS3, PLEK, RAB13, CYP27B1, FPR1, CDC42EP4, DERL3, NDRG1, CSTA, CLU, GJA1, LGI2, GFPT2, VPS37B, NRG2, NFKBIA, CXCL13, HAMP, CHRNA1, CHIT1, TNFRSF9, DSP, JCHAIN, TMEM178B, MYC, CHI3L1, ALPK2
Column: 41467_2024_46220_MOESM1_ESM.pdf-7-Unnamed_1

Genes (58): PILRA, RNASE6, LYZ, PLD3, MPEG1, ADAP2, ATP6V0D2, C3AR1, MMP12, IL18BP, BLVRB, PLA2G15, BCR, MS4A4A, ABCA1, PECAM1, FPR3, CD163, PLTP, IGFBP5, ADORA3, CCL18, ITM2B, A2M, SLC18B1, HPSE, SLC7A8, SELENOP, C1QB, CST3, C1QC, FOXP1, CTSZ, BGN, CTSB, LGMN, C1QA, SDC3, PDK4, SLC40A1, MAMDC2, FCGRT, LIPA, CD209, MS4A6A, CCR1, CD163L1, CD300A, SLC35E3, SLC37A2, PYGL, DHRS3, NRP1, COL6A1, MCOLN1, CFD, COLEC12, CASS4
Column: 41467_2024_46220_MOESM1_ESM.pdf-7-Unnamed_4

Genes (82): ITGB2, IL6ST, IL2RG, TAPBP, CLU, TIGIT, STAT4, TCF7, PLD1, GNG4, TNFAIP3, HLA-DQA1, TNFRSF14, SLC2A1, CXCL13, ITK, CD63, CDH11, VCAM1, ITGB3, BTLA, PRDM1, IL21, GADD45G, CTLA4, DUSP2, ESR1, SH2D1A, CXCL6, NFKB2, MAPK8IP1, FCGR2B, HLA-B, CCND2, NECTIN2, NFKBIE, SLAMF1, MAML2, IL15RA, MAF, BATF, FYN, SAMSN1, CD4, POLR1B, DTX3L, C3, BCL2A1, ICOS, CD83, C4B, SOCS3, ICAM3, IGF2R, MYC, C1S, VSIR, NFKBIA, HLA-F, EGR1, CD44, TYMP, DSP, JAK3, IRF4, BMI1, JUNB, CR2, TLR4, LGALS3, C2, FCER2, NOTCH1, TAP1, NCOR2, HLA-C, CD48, EGR2, HLA-A, TNFRSF9, GPX1, CXCL16
Column: 41467_2024_46220_MOESM4_ESM.xlsx-Sheet1-Unnamed_1

Genes (63): RFC3, DNMT1, H3C10, TCF3, BMP7, MKI67, ISG20, AURKB, PHGDH, TTK, UBE2T, ACSF3, CDC7, ANLN, FOXM1, CDC20, PLK1, NDC80, CEP55, CD38, TOP2A, NDC1, MAP4K2, PRC1, SMARCA4, NUF2, CENPF, MSH6, TNFSF8, KIF2C, H3C8, BIRC5, CXCR4, H2AX, CDK1, UBE2C, CCNA2, TCL1A, MME, CDC25B, RAD21, CCND3, AICDA, STMN1, FANCA, SERINC2, CCNB1, PIM1, TYMS, CD27, PTTG1, RRM2, PBK, PRKAR2B, WDR76, NSD2, POU2AF1, DTX1, AURKA, E2F1, MYBL2, CDKN2C, H3C2
Column: 41467_2024_46220_MOESM4_ESM.xlsx-Sheet1-Unnamed_6

Genes (186): SOX9, MAP3K8, LCK, JAK2, PLD1, CD69, ACY1, ICAM1, GNG12, PMAIP1, VCAM1, PRKAR1B, TCF7L1, IKBKE, SERINC5, CR2, LAMC2, DUSP2, IL2RB, NFKB2, HLA-DOA, IL13RA1, STAT6, IFNGR1, B2M, TNFRSF14, TAP1, CXCL14, CD3E, FCER2, POU2F2, CAPN2, SOCS3, RASGRF1, RELB, NFKBIA, FYN, DST, IL32, MFGE8, HLA-DRA, CR1, MS4A1, ITGAX, IL15RA, GADD45G, CD247, ICOS, CXCL13, TNFAIP3, STAT1, CEBPA, COL27A1, NGFR, IDO1, DSP, DLL1, SBNO2, ESR1, MMP9, TNFRSF9, COLEC12, DSC3, CD3D, BCL2A1, CCND2, CD7, ITGB4, IL6ST, RASA4, NR4A1, CD44, JAK3, GNG4, CD46, TCF7, IL21R, ZC3H12A, RRAD, CLU, IRF3, HSP90B1, CXCR5, SMAD9, CEBPB, LAT, NCR1, NFKB1, EGR2, HLA-A, IER3, SLC2A1, SAMSN1, TYMP, LTA, ITGB2, SLAMF1, PFKFB3, TNFRSF4, HCK, IL18, IL6R, CD63, HLA-DQB1, HLA-C, CTLA4, FGF11, NCOR2, JUNB, LY6E, PTCH1, TRAF3, PLCB4, CD6, TNFRSF1A, CD40, EGR1, HLA-F, GATA2, C1S, HLA-E, PRDM1, TRAF1, POLR1B, NFKBIE, SERPING1, IL21, DUSP10, ICAM3, MAP3K5, LAMA3, CD200, GATA3, CSF2RB, BIRC3, HEY1, VEGFA, CD3G, PDPN, TNF, IRF4, IL7, SPIB, IL2RG, TLR4, ITK, CDH1, TNC, TFE3, DNMT3A, FN1, TGFB1, BMI1, CTSH, IFITM1, CD4, PDCD1, TNFRSF1B, HLA-DPA1, SH2D1A, GAS1, HLA-DQA1, STAT3, TIGIT, CYLD, EBI3, CD48, MAF, CD55, CD83, HLA-B, LGALS3, DDIT4, TNFRSF25, CD2, ZAP70, NECTIN2, CLEC7A, BATF, GIMAP4, NLRC5, MYC, C3, HSPB1, APP, TMEM163
Column: 41467_2024_46220_MOESM4_ESM.xlsx-Sheet1-Unnamed_11

Genes (167): BCL6, TANK, POLR2D, CXCR4, CCND3, CDC25A, CEP55, TFDP1, CCNA2, SLC25A1, TNFRSF17, AICDA, H3C2, NF1, SMC3, MAP4K2, STMN1, H2AX, PPP3CB, UBB, AURKA, GADD45A, RASGRP2, MME, AURKB, NSD3, CDK2, PIM1, TAPBPL, MAP2K1, LTB, PRKAR2B, CD27, DTX1, BRIP1, MICB, DNMT1, SMARCA4, E2F1, WEE1, NSD2, TSC1, TCL1B, HMGB1, MCM7, TTK, BMP7, UBE2T, RB1, MSH2, CDC25B, EZH2, BIRC5, CDKN2C, MTOR, CDC25C, NDC1, PKMYT1, MSH6, ACSF3, ISG20, CDC7, TYMS, POU2AF1, SRSF2, IL4R, PRC1, BLK, RASAL1, EWSR1, RICTOR, SLAMF6, CDC6, ANLN, SYK, ATM, RFC4, SKP2, ARID2, IL10RA, MEN1, PLK1, MDC1, CCNE2, LILRB2, MFNG, MDM2, FOXM1, FANCB, FEN1, PCNA, GADD45B, RAD51, TICAM1, PVRIG, CTCFL, CDKN2D, WDR76, E2F5, RFC3, KIF2C, IRF8, ETS1, SH2B2, IFI16, RAD21, CDK1, PTTG1, CD38, MX1, TLK2, NASP, TOP2A, HELLS, H3C10, MTF2, POLD4, CENPF, TERT, NUP107, NDUFA12, ANP32B, ORC6, NDC80, KDM6A, TUBB, MCM5, APOM, GNG7, CD79B, MKI67, H3C8, OAZ1, RRM2, SMC1A, PSMB7, CHEK1, BRCA1, MET, JADE1, TCL1A, STAG2, MCM4, XRCC4, MDM4, CREBBP, MBNL1, PPP3R1, MELK, PRKDC, RAC1, FANCA, PBRM1, CCNB1, ITGB1, TCF3, PHGDH, CDC20, H3-3A, NUF2, MCM2, MAPK1, MYBL2, DDB2, LIG4, UBE2C, FANCG
Column: 41467_2024_46220_MOESM4_ESM.xlsx-Sheet1-Unnamed_16

Genes (993): HNRNPAB, STK40, SLC9A7, FARP1, PRKD3, TUBB2B, ADM, H2AC13, H3C4, ABCA1, NCAPD2, LRRC61, MAMDC2, MRPL15, RPA3, NR3C1, RTP5, TNFRSF13C, TCF3, MICAL3, RAN, H3-3A, TUBA1C, MAST2, ATP5MG, CCM2, MME, FCRLA, GUSB, ZNF595, ASB13, NSMF, NPPC, KEL, BLOC1S6, SNX5, SOX9, ESCO2, MCM5, S1PR3, KATNAL1, MACROH2A1, SYNE2, RAB3IL1, PRKCD, CNTNAP1, SMOX, TMEM176B, SLC15A3, SNRPD3, ANKRD13A, SLC30A4, KLHL14, NPC2, ATAD2, RASGRP3, FAM111B, CD38, PLK1, CD22, NUGGC, H2BC11, MBD4, DEK, EDEM1, PPP1CC, LY75, CCNB2, BCL2L12, CDC42EP4, MYEF2, RMI1, CLIC6, CASQ1, SYBU, SEMA4A, VGLL4, PTGDS, CHCHD10, NEK6, ATP23, H2AZ1, PLPP3, SNX24, SGO1, CHLSN, PFKM, CFD, CLPTM1L, BUB3, ZNF608, H3C11, LBR, UBR7, H2BC3, PRPSAP2, PEPD, TCF19, IL2RA, KHDRBS1, TOX2, CAMK2B, RFTN1, KIF18B, SNAP23, SMIM14, PFKFB3, SELENOT, TTK, LRPAP1, UCP2, GINS1, NUDT21, EHMT1, SAMD4A, H2BC5, MYBL2, PDK4, PLD3, H4C1, E2F5, DSCC1, SF3B2, CCNA2, ZNF827, SLC37A2, RASSF6, SERPINA5, H2AC6, CCNB1, TMED8, CHIT1, L1CAM, IL4R, SRSF1, IGF2BP3, POLA1, SERPINE2, SHCBP1, RBBP4, FANCI, VAT1, LSM14A, MS4A4A, MSI2, H4C4, STOML2, CAMK1, PLA2G7, LANCL1, KLHDC8B, TUBB, CCDC167, S1PR2, BLVRB, SPC24, DBI, AP1B1, NSMCE1, ZNF215, CTSL, ZFAND6, CLU, SYK, ESPL1, SLC41A1, CYB561A3, SERPINA9, TPD52, RRM2, RASSF3, ELAVL1, CR1, HAUS8, H2AC14, MGLL, DEF8, BPNT1, STRBP, TIFA, IRAG2, OGG1, CCNE2, CADPS, ROMO1, H4C8, H2BC6, CENPH, MTMR12, HMGN1, DNASE1, DYNLT2B, ABHD12, PHB2, SLC25A5, EAF2, STAP1, KIFC1, GRAMD4, CCL18, TEX9, SNX22, MATN2, USP34, H2BC26, SPC25, RPL39L, GNA13, RRM1, LIG1, SGPP1, COL6A1, CHN1, COX8A, BARD1, SSBP2, MCM6, HDAC1, TIMD4, VNN2, PRDX1, ACTR3, MCM4, YEATS2, FGD6, POLD4, GM2A, CBS, S100A1, RBM6, H3C2, NUCKS1, MPC2, SSRP1, POU2AF1, GSTP1, AICDA, XRCC6, ALOX5, NAGLU, HPSE, H2AC16, UBA2, MMD, H2AC19, GRAP, UHRF1, RHOU, KNSTRN, HMGN2, BCAS4, VEZT, RUBCNL, H2AC7, UBR5, HMGB1, MYO1B, ERH, TUBB2A, KLHL6, H2BC14, NSD2, MARCKSL1, H2BC12L, NAA38, CPNE3, PEG10, SNRPG, TIMELESS, TPX2, PIM1, FBXO10, TERF2, DCBLD2, MFGE8, KBTBD8, PLIN2, CACNG5, ARHGAP44, H3C10, NLRP4, H4C13, RPA1, MYL5, RAB6B, METAP2, TRIM59, SNRPF, H4C5, USP12, MELK, CBX5, CDC25A, EBF1, MPP1, CHI3L1, HELLS, MEF2B, SLC25A4, PLEKHF2, DDX39A, KNL1, PCMT1, UCHL1, LGALS1, SDC3, NDC80, H2AX, HMMR, MFAP1, PDK3, ATP5MC3, ASAH1, H2AC11, PRUNE2, GPR52, CENPU, CDCA8, IMP4, PARP1, PAX5, LOXL2, EZR, SYAP1, FAM20A, CLN6, CSTA, GMNN, LMNB2, ALPK2, SLC29A1, FAM241A, LRP1, H3C8, NCOA3, APOC1, TCEA1, TFRC, PLEKHA2, CLPTM1, BCOR, LCP1, PRKDC, CD82, SPINK2, SGPL1, CUL3, CNR1, LPP, PFN1, TEC, TMEM161A, AKR1B1, CDKN3, PLK4, BCAR3, SNRPD1, MTERF4, TMPO, AMZ2, RAB20, MDH1, CCDC69, TOPBP1, ODC1, ATP5IF1, CREG1, CORO1A, DTL, FUCA1, ZCCHC7, ABCA6, SYVN1, REL, TNFSF8, CENPE, CARHSP1, SPARC, CDC20, HDAC7, ADCY3, FAM81A, CDCA2, BANF1, RARRES1, ZBTB38, TOX, BRI3BP, H2AC4, SNED1, RAD54L, FCAMR, H3C13, G0S2, CAPZA1, SMAD9, ANP32E, FBXO5, ANKRD33B, DNAJC9, SPRED2, RMI2, RAD21, ATP6V0D2, H3C7, PKD2, TMEM119, MOB3A, GGT5, KIF2C, BBS5, PDE6G, MAP3K7CL, CDC7, POU2F2, EPS15, YWHAE, SUMO2, SH2B2, PXMP2, CD63, GEN1, KIF22, SAT1, ANP32B, H4C12, DEXI, ISG20, USP22, PDIA4, SPRING1, H4C6, H2AC25, FAM107B, H4C2, H2BC18, SYPL1, CR2, ARPC5, ITIH5, DCAF12, NME4, CDC45, CDV3, FN1, ADAMDEC1, SIGLEC8, SPATS2, A2M, SIGLEC15, MS4A6A, MRPL51, EHD1, PAICS, MID1IP1, YEATS4, DUT, PCBD1, UBE2J1, CD79A, ALAS1, EML6, NLK, TOP2A, DNAJC10, CENPO, OTULIN, CARD14, CLSPN, GTSE1, C21orf58, ADTRP, PRKCE, TIMM10, SUGP2, CTSB, BACH2, FCHO1, CCDC122, H3C12, UBE2E1, FDCSP, CEP57, HASPIN, H1-1, FOLR2, CD68, SNTA1, CKB, TTLL3, TMEM158, GRHPR, NUF2, CD59, BUB1B, AHSA1, DTX1, H1-2, MSH6, ADORA3, H1-3, H2AC21, RAD51, RACGAP1, GPR143, CNOT1, RBP5, GLMP, H2BC13, PLA2G2D, RRM2B, ACSF3, TRAPPC1, CHAF1A, HNRNPD, MAP4K1, PELI1, ZC3H12D, ARHGAP11B, H3C3, CIP2A, STMN1, SNX30, CKS1B, TMEM37, CHCHD2, ACOT1, CAPG, ELL2, NDUFAB1, IRF8, SLC29A3, SERINC2, TUBB4B, BUB1, NEK2, CPNE5, MMP9, SMARCB1, COX6A1, ELL3, NME1, B3GLCT, SLC26A11, LPCAT1, LYPLA1, CYP27A1, NGFR, TACC3, DNAJC5B, ATP1A4, DNMT1, TCN2, DPY19L2, PHLPP1, CDC6, LIMD2, MCM3, C5AR1, PSIP1, PDCD1LG2, MEN1, SORL1, TADA3, PDIA6, NUTF2, ABCA9, SF3B6, GPNMB, TBC1D1, XPNPEP1, STX7, GAL3ST4, BMP7, SLC16A6, SNRPA, CERS4, TOMM5, HNRNPA0, DNASE2, AURKB, TCL1A, TOR3A, INCENP, SRSF10, HJURP, CD163, PRIM1, P2RY8, AMFR, RBM38, DEPDC1B, ADA, UHRF2, MYO1E, CAPN3, SLC1A2, QSOX2, NCF1, PCLAF, NUPR1, NANS, LRRK1, CTSZ, HMGB3, RDH10, CFL1, STK39, PIK3CG, H2AC17, E2F8, NCAPG2, EPB41L2, DCK, TPGS2, KIF23, RFC1, LYPLAL1, H2BC8, EPAS1, SLC35F6, IL18, MCOLN2, COL6A2, COX5A, SCD, UBE2G1, NT5DC2, TUFM, PEX5, ZZZ3, COMMD4, BMP2K, BCL7A, GSTZ1, SLBP, ACOT7, ALYREF, NCAPH, ANLN, RGS16, ABR, SF3A2, ENO2, ERMARD, MAP4K2, MKNK2, ARHGEF7, CD163L1, SGMS1, P2RX5, E2F1, TRPT1, FANCA, CHRNA1, PLCG2, PLTP, SEL1L3, COLQ, BIK, SCARB1, H4C9, TKT, MFSD1, ARHGAP19, MCM2, MCM7, FYTTD1, SWAP70, CDCA7, CDT1, VPREB3, ECT2, LSM4, POLH, CD37, CPSF1, ITGB4, DAZAP1, SIAH2, MKI67, MRPL13, SOCS6, CD79B, ZFAND4, BRWD1, CCDC88A, YBX1, NRP2, SV2B, PRDX3, RPS27L, SFXN1, HMGB2, GPR18, SYNM, RAPGEF5, ANAPC15, ENTPD4, WEE1, NEIL1, SLC2A5, AIM2, FABP3, SLX1A, PTPN18, BCAT1, SLC1A4, AURKA, LSM6, CENPI, PLIN3, KCNN3, MEF2D, BCL6, UBASH3B, LIPA, PMAIP1, RAB42, PRMT1, NPL, CENPA, PTCH2, EYA3, PPIC, EZH2, DTYMK, PM20D2, MAN1A1, HNRNPA3, H3-4, HEXA, RGS9, GCHFR, PITHD1, H3C1, MND1, SMPDL3A, LY86, VNN1, MTF2, KCNJ5, SMC2, SHROOM3, SERPINF1, LMO2, GGA2, LHFPL2, HMGA1, MXD3, TMEM176A, TNFRSF17, ALKAL2, CCND3, SMS, SOX8, TM6SF1, MAML3, PTTG1, BRCA1, CYP27B1, PHGDH, GCSAM, RGS13, CKS2, PAPPA, NCAPG, EEPD1, UBE2C, SMC4, IGFBP2, TDP2, SH3KBP1, PRDM15, CLIC4, TYMS, PAG1, SNRNP25, PPP2CA, CD81, SKA1, CDCA3, H2BC4, UGGT1, MMP2, SMARCA4, ORC1, ASF1B, SEC14L1, ATP6V1F, RAB30, NPHS1, ARPC2, OAZ1, CLSTN3, LAMB3, SLC38A6, HS2ST1, CUX1, PHF19, BCL2A1, HLA-DMB, SLC40A1, MCTP2, ACOT13, CENPF, MSH2, PHF6, CEP55, AKAP19, SELENOP, SUSD3, MBD2, RFC4, LSM10, SIVA1, TMEM131L, TROAP, PKMYT1, ITPKB, MTA3, ARHGAP11A, U2AF1, FAM76B, H2BC7, FOXM1, RUMY2, GCNT2, CXCL13, MYH11, ZNF581, MAOB, KPNA2, NCEH1, MIF, RBBP7, CDK4, DLGAP5, E2F2, RAMP1, CDKN2C, H4C3, IPO5, COLEC12, NRG2, TFDP1, KCNMB4, PCNA, SRSF9, CTPS2, TK1, HNRNPA2B1, DHFR, H2AC12, TRA2B, UBE2T, H3C15, ANKLE1, HTR3A, KIF11, RRAS2, TIMM8B, QPRT, HACD2, RANBP1, SRGN, HMOX1, NEMP1, PRR11, DHRS9, NDUFS6, H1-4, KIF20B, AKR1A1, GINS2, CDK2AP2, WDR76, MAD2L1, CKAP5, ZNF106, ATP5PF, GLUL, ACADM, PIK3AP1, EIF3I, SLC2A1, SLC45A4, HAMP, QTMAN, H2BC17, NUSAP1, PDGFD, PPP1CA, LGMN, MIXL1, ATOX1, ATP6V1B2, FADS3, NDC1, TSPAN10, RASSF2, VTA1, DHRS3, PKM, GPR160, SMIM20, CAPN6, ILF2, USP7, RAD51AP1, TRIM28, SRSF3, SHMT2, SULT1C2, CXXC5, MRC2, HDAC9, ALDH2, H2AC8, CTSD, TMEM150C, H2BC9, CDK1, APOE, PACS1, UBE2S, SLX4, NADK2, RPRD1B, CD40, SNRPB, CHEK1, RFC3, ASPM, SLC15A2, P2RY12, CCR1, NEIL3, APLP2, RAP2A, TTC38, RNASEH2A, ATP8A1, ZWINT, CDCA7L, CENPM, H2BC10, H2AC15, GNS, PAPSS2, EFNB2, HMCES, LAT2, H4C15, LMNB1, FEN1, POU3F1, BASP1, IGF1, DEPDC1, TUBB3, ROR2, TMEM123, C1QTNF1, OSBPL10, YWHAB, ANAPC11, PRC1, STRIP2, EPHX2, RARRES2, H1-5, JCHAIN, CHCHD1, SERF2, MCM8, POMP, HSPA4, MAP4K4, CASK, NASP, MZB1, H2BC15, USP6NL, SCARA3, B3GALNT1, GOT2, SIT1, MYBL1, HAUS1, CAMP, TSC1, PTK2
Column: 41467_2024_46220_MOESM5_ESM.xlsx-Sheet1-Unnamed_1

Genes (752): CALML5, JAG2, IL1R2, ZSCAN5B, RND3, ABCD2, XCR1, HCK, IL2RB, ZFP36, CLEC2B, TAP1, VSIR, DNMT3A, TPM2, DUSP3, SULF2, THEMIS2, CDC42SE1, ARMS2, FCGR3A, TMEM132A, RAP1GAP2, IRF1, MYCL, BIN2, FSCN1, CCDC183, FLT3LG, SOWAHC, C8G, PGLYRP3, CPZ, AKAP12, PHLDA1, KAT2A, CLEC6A, KCTD1, TLR8, DOCK5, NIPAL3, MRM1, CD3G, TM4SF19, GIMAP2, RNF125, THBD, CD5, APOL1, CLEC4C, PCBP4, HLA-E, SIGLEC10, NHERF2, PRKAG2, SAMD3, GDPD1, SLC20A1, C7, P3H2, GIMAP7, RNASE1, PTPN13, SCN4B, PTK7, C13orf46, PHETA2, BTN2A1, ABHD13, HEPHL1, SERPINA1, EPDR1, HSPA1B, RFLNB, CYSLTR2, CD28, CCN1, NMT2, TRIM29, LCP2, RARA, CD6, MROH6, CLDN7, CD48, HERC6, LDOC1, CPVL, STING1, GSDMB, RNF150, BTN3A3, SLC38A2, SPATA13, C1QTNF9B, JAK3, GIMAP1, LRP5, AK1, CD93, CSF1R, SAMD9L, OLFM1, DENND2B, PLP2, IL22RA2, CLEC4A, EREG, SPOCK2, IGFBP4, FOXE1, SH3RF2, CFH, ID2, PTGES, SERPINB10, PDE3B, EML4, KLRC3, IFNAR2, IRAK2, OR14A16, HBA2, AHNAK, TSSK4, AQP3, TENT5A, STAB1, TENM2, ZNF276, SLC34A2, GAS6, CCN4, S100B, SLAMF7, SPRR3, BCL2, TSC22D3, TET2, SLA2, CYP2E1, SVIP, MEOX1, PHLDB2, COL14A1, ADGRE2, LPAR6, HLA-F, CSGALNACT2, AHDC1, ZNF503, DUSP7, LTK, CD3D, CLEC10A, ITGA1, SPRY4, ITGA5, RHOV, CD14, ADGRE1, PLAC8, RHCG, TAMALIN, PRSS23, RIN3, NIBAN2, YPEL2, SHD, IFITM1, C1R, GPRIN3, MYL9, CD8B, DSG3, PAK1, CYLD, FCN1, CD300LD, GGTA1, NLRC5, NFIB, ID1, LILRB2, EPPK1, CXCR6, ALOX15B, MAL, FLT1, CXCL17, KCTD5, SNCA, LILRA6, ECSCR, PROCR, TNFRSF25, SCT, DDIT4, CFB, GJB2, LAMA4, PARP15, FCGR1A, TNFRSF1B, SH3BP2, PDE4B, FAM237A, CCL22, FUT7, IL17RA, UNC5B, RAB38, C1QC, METTL8, P2RY13, GZMM, KLRC4, PIK3R5, GPR174, APOL3, FGL2, CPA3, CD3E, PLXDC1, MSLN, FOLH1, ST3GAL6, NOTCH3, CYTH4, SLC38A5, PSTPIP2, CP, NNMT, CDH3, AASS, HSPG2, NELL2, ARHGAP18, TNFSF13B, ENGASE, TTC39C, GREM1, IL7R, IL10RA, MORC3, KRT16, OLFML2B, PKP3, SIGLEC6, HELB, FMOD, ST3GAL4, GZMK, PLS3, MYO1F, ATP2B4, ZBTB10, ITGB5, SLC18A2, ITGB7, CSF3R, IQCF1, CEMIP, EPS8L2, ARHGAP29, RBMS2, PRF1, S100A2, TGFBI, CASP1, DUSP6, ARAP2, TIMP1, GBP4, EPHA3, CELF2, CRTC3, NKG7, GBP5, VWF, RGS2, RASD1, MNDA, S100A9, CD247, PVR, ARHGAP22, GPR82, SBNO2, AOAH, PLVAP, THEMIS, CRIM1, CGAS, TGM6, DDR1, KRT8, CCL5, CERS6, NXN, MAML2, KDR, MXRA8, EHF, CALHM2, FAM107A, NCKAP1, P2RY14, IRF7, SKI, ERRFI1, ZBTB16, EPHA2, GBP1, CD8A, TGFB3, EPHA1, PGGHG, MPEG1, TNFRSF4, GPR183, CD69, RTN1, IRF6, STAT1, PECAM1, RUNX2, SHANK3, NHERF1, CX3CR1, HS3ST3B1, JAML, FSTL1, ITGAE, TUB, IER3, KLF5, LYPD3, ERBB2, THBS1, SATB1, PTCRA, INPP4B, TNIP3, THY1, CD1B, CALCRL, LFNG, TDO2, ARHGAP4, AAK1, SELP, IL33, CD7, KRT6A, AXL, CAPNS2, MAP3K5, MICAL2, ETV6, ST6GALNAC3, CXCL9, BCAM, HLA-DQB1, NOD2, C4B, HLA-DPB1, MOB3C, SEMA4D, SYTL3, CEP170B, CTNNBIP1, KRT15, POGLUT1, BCL9L, IL1RN, EMP3, CCL19, H2BC21, MLKL, RUNX3, KDM7A, PERP, MCTP1, SPARCL1, LST1, SOD2, SPINT1, TBC1D8, ANTXR2, FGF7, PAX1, PCOLCE, C1QB, DUSP16, TCAF2, GZMA, LCNL1, EPHX3, BTN3A1, CST3, TTC39B, TCF7, LY6D, RETREG1, LAD1, F5, ARHGAP5, XIRP2, HOXB2, MX2, SLA, PTPRE, SLC25A30, DKK3, CXCL1, TNFSF10, DCANP1, CASP8, S100A6, AP1M2, LYG1, TNIK, PLA2G4B, CHST2, UBE2L6, B4GALT1, TM4SF1, LCN6, SIK1, KLF4, DUSP4, CCL4L2, COL17A1, EVPL, DCN, SBK1, GALNT3, DSE, HBB, ITGA6, VASH1, PPL, ACKR1, CST7, KRT78, FGFBP1, TGFB1, ABCA2, CAV1, RCAN3, PEG3, PLEKHG5, PLEKHO1, TGFBR3, CCND1, SLFN5, AZIN2, TC2N, S100A4, KRT19, C1orf162, SERINC5, DIO2, ITGA9, MAST4, PRKCA, CAMKMT, SLFN12L, CD226, SPRR2B, IL32, GIMAP6, KITLG, ZC3H12B, TPSAB1, RNF213, KLRB1, NPFFR1, PLD4, CEBPB, CDKN1A, PLAAT4, ADORA2B, CCL14, SPRR1B, LRRC26, CCR2, SLC8A1, TPBG, FOXJ1, CHD2, CSGALNACT1, SYT15, PRKCQ, NDRG2, HMGB4, HSPA6, CIMAP1B, SOCS3, KLRK1, MXD1, IL1R1, MYOF, SHTN1, MUCL1, KLF2, APOBR, ADGRL1, CDC14A, ATXN1, SUB1, RNF149, AKR1C3, TARP, CAPN2, CEP70, KRT13, PNRC1, ANXA10, S100A14, PRR5L, IGFBP5, TRIM43, PBXIP1, IPCEF1, SH2D1A, GUCY1A1, LITAF, HK2, LAMP3, WNT5B, ZMYND11, CD1E, CCDC50, GZMB, TFAP2C, PSTPIP1, ZNF853, AEBP1, RAB24, CHST11, FGFR3, YBX3, TRAT1, TLR7, HTRA1, PODN, BCL11B, JUNB, TNC, ZNF366, CALML3, EHD2, NRG1, IRF2BPL, MEGF6, AKT3, SFN, CLDND1, APP, GBP3, KRT14, GNLY, ITM2C, GPR171, KLF3, ARHGAP15, LDLRAP1, LUM, MT2A, FGFRL1, GBP2, JAG1, CLDN1, ADA2, MYLK, CCL20, TRIM49B, DUSP5, BTN3A2, IDO1, KIRREL1, FOS, DNASE1L3, TMEM45A, DUSP1, ARHGEF3, LY6E, CFP, ERN1, TXNIP, SOX18, S100A7, ID4, RASGRF2, STAT4, DGKA, FGD2, CLRN3, TCEA3, IL1B, GCNT4, UTRN, SERPING1, LTF, ENC1, CH25H, RAB31, FGR, HLA-DPA1, PI3, EPCAM, EFEMP1, ITGA8, SLC35F3, RAB3D, SIGLEC12, FAM89B, P2RY10, ANKRD22, HAPLN3, C19orf33, COL1A2, ARSI, ITGA7, NEURL1B, FXYD3, TSHZ3, LYST, IL3RA, DEPP1, CASP10, LPCAT2, SPRR2A, C1QA, PILRA, FLRT2, MGP, NT5DC4, N4BP2L2, HSPA1A, MS4A2, DOK2, GPX3, NDRG1, ENG, SOD3, FOXQ1, CLIC3, SLC7A2, CCL2, DIPK2B, FOXP3, TMPRSS13, TACSTD2, ZDHHC2, PPP1R15A, CLEC1A, MALL, LEF1, SDC1, CPED1, CD96, STMN3, SPINK5, TRPM2, COL3A1, GAB1, CRTAM, RNASE6, LAG3, TXK, IL27RA, GASK1B, ULK1, MAB21L4, CXCR3, TBC1D9, CISH, LAMP5, KCNA3, RGS18, SECTM1, BMP2, FMO2, IGFLR1, ADGRE5, ENTPD1, CYSLTR1, SPATS2L, HLA-DQB2, RASA4, CTSC, PRKCH, FCGR2C, CLDN10, IFITM3, SLC25A29, PYHIN1, VAMP5, NEK7, EVI2A, AQP9, CCR5, DOCK10, XAF1, RORA, SCML4, LILRA4, CCL21, COL6A3, LEPROTL1, TMPRSS4, CD2, ARL4C, COL1A1, DYRK2, TP63, TUSC3, ETS2, FCRL4, RPS6KA3, LILRA5, USP3, SKAP1, ECHDC2, TLR2, ZIK1, CCND2, TIRAP, ETHE1, IL18R1, PARVB, CNFN, KRT5, TSPAN7, GNA15, S100A8, LGALS2, GBP6, GIMAP4, PROX1, ZFP36L2, FAM167B, CD44, OTULINL, SLC4A7, ETNK2, KRT17, CCR7, FGFBP3
Column: 41467_2024_46220_MOESM5_ESM.xlsx-Sheet1-Unnamed_6

Paper: PMC10923916 (part 1 of 2)
